Gene lists read by software from the paper's tables and supplementary files (Rummagene). Names were converted to human gene symbols, whatever the organism studied; row order is not kept.

Genes (6): FGFR1, FLT4, KIT, FLT1, KDR, RET
Column: 10637_2020_Article_912.nxml--Kinases
Caption: These three TKIs share a distinctive sensitivity for VEGFR2 and RET (Tables 7 and **8**)  Sensitive targets of anlotinib, apatinib, sorafenib, and regorafenibAnlotinibVEGFR1VEGFR2VEGFR3KITPDGFRαRETC-SRCFGFR1

Paper: PMC7497688
